Paper: PMC6120991
Source: Rummagene, which extracts columns of genes from supplementary tables. Genes are given as human symbols even where the study used another organism, and not in the table's order.

Column: fimmu-09-01965.nxml--Gene
Caption: Taq II. The primers for amplifying the IFN related genes are listed in Table **1**  Primers used to amplify IFN related genesRPL13AIFNA2IFNGIFNKIRF7IRF9STAT1STAT2ADARSOCS1CXCL10IFIT1IFIT3IFI27IFI44MX1MX2OAS1OAS2OAS3A3GA3FTetherin
Genes (22): IFI44, IRF7, IRF9, STAT1, MX2, IFNA2, OAS3, OAS2, MX1, SOCS1, RPL13A, IFNK, APOBEC3G, IFIT3, IFNG, CXCL10, OAS1, APOBEC3F, STAT2, IFIT1, IFI27, ADAR
